Paper: PMC2375446
Source: Rummagene, which extracts columns of genes from supplementary tables. Genes are given as human symbols even where the study used another organism, and not in the table's order.

Column: 1471-2164-9-119.nxml--Gene
Caption: amino acid changes may also improve aerobic capacity and adaptation to new thermal environments [6-**1**]  Examples of mutations in mitochondrial genes that cause exercise intolerance in humansND1ND4COX1COX2COX3CYTB
Genes (6): MT-CO2, MT-CO1, MT-CYB, MT-CO3, MT-ND4, MT-ND1
